Paper: PMC10860196
Gene lists read by software from the paper's tables and supplementary files (Rummagene). Names were converted to human gene symbols, whatever the organism studied; row order is not kept.

Column: 00751-2023.nxml-TABLE_2-Short_name
Genes (5): CLU, FGA, FN1, HPX, HRG
